Paper: PMC4477316
Source: Rummagene, which extracts columns of genes from supplementary tables. Genes are given as human symbols even where the study used another organism, and not in the table's order.

Column: 12885_2015_Article_1410.nxml--Gene
Caption: the fold changes and p-values of genes in each subgroup were shown in Fig. **2**  List of 28 genes involved in breast cancer aSymbolGRIA4PIGRTUBB3SLC26A3LINC00844FIGFSMYD1CXCL2ALBDRD2DLK1RNF186C2orf40OXTRDAPL1COL10A1FGFBP1NTRK2SCARA5DLK2AFPHPSE2CAPN6LINC00640LRRC3BIL22RA2KCNJ16MMP11
Genes (26): GRIA4, HPSE2, MMP11, SCARA5, FGFBP1, SLC26A3, DAPL1, ECRG4, RNF186, NTRK2, KCNJ16, ALB, DLK2, TUBB3, LRRC3B, IL22RA2, PIGR, DLK1, CXCL2, VEGFD, OXTR, SMYD1, DRD2, CAPN6, COL10A1, AFP
